Paper: PMC3825275
Gene lists read by software from the paper's tables and supplementary files (Rummagene). Names were converted to human gene symbols, whatever the organism studied; row order is not kept.

Column: v1.xml-Table_2-Loci
Genes (11): EXT2, HHEX, KCNJ11, CDKN2B, WFS1, PKN2, PPARG, CDKAL1, IGF2BP2, TCF7L2, SLC30A8
